Paper: PMC10031949 (part 1 of 3)
Source: Rummagene, which extracts columns of genes from supplementary tables. Genes are given as human symbols even where the study used another organism, and not in the table's order.

Column: 12864_2023_9230_MOESM6_ESM.xlsx-txt_and_protein_summary-upstream_txt_and_cytokine_heir_cluster_with_columncluster_txt_and_prot
Caption: revealed that few genes such as FAU, HBB, RPS14, FBL, EPB42, BLVRB, SNCA, RPS24, SLC1**6**  Additional file 6: Supplementary data table 6. IPA analysis
Genes (530): AATF, ACTN4, AFF4, AIRE, ALX4, ALYREF, APBB1, ARID3B, ARNT, ARNT2, ASCL2, ASH2L, ASXL1, ATF2, ATF3, ATF4, ATN1, BACH1, BARX2, BCL10, BCL11A, BCL3, BCL6, BCL6B, BCOR, BHLHE40, BMI1, BRCA1, BRCA2, BRD7, BTG2, C5, CALR, CARM1, CBFA2T3, CBFB, CBL, CBX2, CBX3, CBX4, CBX5, CC2D1A, CCL1, CCL15, CCL18, CCL19, CCL2, CCL3L3, CCL5, CCND1, CCNE1, CCNT1, CD40LG, CDKN2A, CEBPA, CEBPB, CEBPE, CEBPG, CEBPZ, CEP290, CERS5, CGGBP1, CKLF, CLOCK, CNTF, COMMD3-BMI1, COPS5, CREB3L3, CREBBP, CREM, CRLF1, CSF1, CSF2, CSF3, CTBP2, CTF1, CTNNB1, CUX1, CX3CL1, CXCL1, CXCL10, CXCL11, CXCL12, CXCL13, CXCL16, CXCL3, CXCL6, CXCL8, CXCL9, CYLD, DDIT3, DEAF1, DEK, DLX4, DMTF1, DNAH8, DRAP1, E2F1, E2F2, E2F3, E2F4, E2F5, E2F7, EAF2, EBF1, ECSIT, EDN1, EGR1, EHF, EHMT2, ELF1, ELF4, ELK1, ELL, ELL2, ELOA, EP300, EPAS1, EPO, ERF, ERG, ESRRA, ETS1, ETS2, ETV4, ETV5, EVX2, EZH2, FAM3B, FEZF1, FLI1, FLT3LG, FOS, FOSL1, FOXA2, FOXA3, FOXC1, FOXC2, FOXF1, FOXG1, FOXM1, FOXN1, FOXN2, FOXO1, FOXO3, FOXO4, FOXP3, FOXP4, FUBP1, FUS, GATA1, GATA2, GFI1, GFI1B, GLI1, GPS2, GTF2E2, GTF3A, H2AX, HAND2, HBP1, HDAC1, HDAC10, HDAC11, HDAC2, HDAC3, HDAC4, HDAC5, HDAC6, HEXIM1, HIF1A, HLTF, HMGA1, HMGB1, HNF1A, HNF1B, HNF4A, HNRNPD, HOXA10, HOXA3, HOXA9, HOXB7, HOXB8, HOXC4, HOXC9, HOXD10, HOXD3, HOXD9, HSF1, HTATIP2, HTT, HUWE1, ID1, ID2, ID3, ID4, IFI16, IFNA16, IFNA2, IFNA8, IFNB1, IFNE, IFNG, IFNL1, IFNL4, IKZF1, IKZF3, IL10, IL11, IL12A, IL12B, IL13, IL15, IL17A, IL17B, IL17C, IL18, IL19, IL1A, IL1B, IL1RN, IL2, IL20, IL21, IL22, IL24, IL27, IL3, IL32, IL33, IL36A, IL36B, IL37, IL4, IL5, IL6, IL7, IL9, ILF3, ING1, ING4, IRF1, IRF2, IRF3, IRF4, IRF5, IRF6, IRF7, IRF8, IRF9, JUN, JUNB, JUND, KAT5, KDM3A, KDM5A, KDM5B, KEAP1, KLF1, KLF10, KLF11, KLF13, KLF16, KLF17, KLF2, KLF3, KLF4, KLF5, KLF6, KLF7, L3MBTL2, LDB1, LHX6, LIF, LITAF, LMO1, LMO2, LTA, MAFB, MAFF, MAFG, MAFK, MAX, MAZ, MDM2, MDM4, MECOM, MECP2, MED1, MEIS1, MEOX2, MIF, MITF, MLXIPL, MNT, MRTFA, MRTFB, MSC, MTA1, MTA2, MTA3, MTDH, MTF1, MTPN, MXD1, MXI1, MYB, MYBL2, MYC, MYCBP, MYCL, MYCN, MYOCD, MYOD1, NACC1, NAMPT, NCOA1, NCOA2, NCOA3, NCOR1, NCOR2, NEO1, NEUROG1, NEUROG2, NFATC2, NFATC3, NFE2, NFE2L1, NFE2L2, NFIB, NFIX, NFKB1, NFKB2, NFKBIA, NFKBIB, NFKBIE, NFKBIZ, NFYA, NFYB, NIBAN2, NKRF, NKX2-1, NKX2-3, NKX3-1, NONO, NOSTRIN, NOTCH1, NOTCH3, NOTCH4, NR2C1, NRF1, NRIP1, NSD1, NUPR1, ONECUT1, ONECUT2, OSM, PAWR, PAX3, PAX4, PAX5, PBX1, PBX2, PDX1, PF4, PFDN5, PHB1, PHF6, PIAS1, PIAS2, PIAS3, PIAS4, PLAGL2, PML, POU2AF1, POU2F1, POU2F2, PPARGC1A, PPP1R13L, PPRC1, PRDM1, PRDM14, PRDM16, PRL, PSIP1, PURA, PURB, PYCARD, RB1, RBBP7, RBFOX2, RBL1, RCOR1, RCOR2, REL, RELA, RELB, RFX1, RFX2, RRP1B, RSF1, RUNX1, RUNX2, RUNX3, RUVBL1, SALL2, SATB1, SCGB1A1, SF1, SHOX, SIM1, SIN3A, SIN3B, SIRT1, SMAD1, SMAD2, SMAD3, SMAD4, SMAD5, SMAD7, SMARCA1, SMARCA4, SMARCA5, SMARCB1, SMARCE1, SMYD1, SNAI1, SNAI2, SNW1, SOAT1, SOX11, SOX4, SOX8, SP1, SP110, SP2, SP3, SPDEF, SPI1, SPP1, SPZ1, SQSTM1, SRA1, SREBF1, SREBF2, SRF, SRSF2, SSBP2, SSBP3, STAT1, STAT2, STAT3, STAT4, STAT5A, STAT5B, STAT6, TADA3, TAF12, TAL1, TARDBP, TBP, TBX2, TBX21, TCF12, TCF3, TCF4, TCF7L2, TCL1A, TFAP2A, TFAP2C, TFCP2, TFDP1, TFEB, THPO, TIAL1, TIMP1, TNF, TNFSF10, TNFSF11, TNFSF12, TNFSF13, TNFSF13B, TNFSF14, TNFSF15, TNFSF8, TNFSF9, TOB1, TP53, TP63, TP73, TRIM24, TRIM25, TRIM28, TRIM33, TRRAP, TSC22D1, TSG101, TSLP, TWIST1, TWIST2, USF1, USF2, UXT, VHL, WBP2, WNT3A, WT1, WWC1, WWTR1, XBP1, YAP1, YBX1, YY1, ZBTB16, ZBTB17, ZBTB33, ZBTB7A, ZEB2, ZFHX3, ZFP36, ZFP57, ZFPM1, ZMIZ1, ZNF148, ZNF184, ZNF350, ZNF382, ZNF496, ZNF580, ZXDC

Column: 12864_2023_9230_MOESM4_ESM.xlsx-protein_Day1-Unnamed_1
Caption: Results of the global proteomic changes after irradiation with **4**  Additional file 4: Supplementary data table 4. Differentially expressed protein lists
Genes (116): AHSP, ANK1, APOA2, AQP1, ARHGAP18, ARRB1, ATXN7L1, BIN2, CA1, CA13, CAMP, CCL5, CCN2, CD177, CLC, CNST, COTL1, EPB41, EPB42, EVL, F13A1, FERMT3, FGA, FGB, FGG, FHL1, FN1, GIMAP4, GIMAP7, GLI3, GLIPR2, GMPR, GP1BA, GRIN2D, GSN, GUCY1A1, GZMB, GZMH, H2AC20, H2AC21, H2AJ, H2BC26, H3-3A, H3C4, HBA2, HBB, HCLS1, HLTF, HMGN4, IFI30, IL16, ILK, ITGB2, KALRN, KIF21B, KIF2A, LCP1, LGALS9, LGALSL, LIMS1, LSP1, LTBP1, LZTS1, MAPRE2, MMP9, MMRN1, MRPL4, MYL9, MYLK, MYO1F, NFATC2, NMI, NT5C3A, OLFM4, OR10G3, PARVB, PDE5A, PF4, PF4V1, PLEK, PPBP, PPP1R14A, PRKG1, PTMA, PTMS, PTPRC, RAB27B, RASGRP2, RNASE6, RSU1, S100A6, SAMHD1, SELENBP1, SERPINB9, SLC16A1, SLC4A1, SNCA, SNRPB, SPTA1, SPTB, SRC, SYTL4, TEF, TGFB1, THBS1, THBS4, TLN1, TPM2, VASP, VCL, VIM, VWF, WDR7, XIRP2, ZNF229, ZNF598

Column: 12864_2023_9230_MOESM4_ESM.xlsx-protein_Day3-Unnamed_1
Caption: Results of the global proteomic changes after irradiation with **4**  Additional file 4: Supplementary data table 4. Differentially expressed protein lists
Genes (77): ABHD14B, AHSP, ALOX15, ANK1, APOA2, AQP1, ATP1A4, BLVRB, CA1, CA2, CALU, CAMP, DAP, DDI2, ENSA, EPB41, EPB42, EVL, FANCD2, FGA, FGB, FGG, GIMAP4, GIMAP7, GZMB, GZMH, H1-3, H2AC20, H2BC17, H2BC26, HBA2, HBB, HEXIM1, HP, IL16, LCP1, LGALSL, LSP1, LTF, LYZ, LZTS1, MARCKS, MMP8, MPP1, MTPN, MYL6, MYL9, MYO1F, NENF, NRGN, NUCB2, PKLR, POLR2F, PPBP, PTMS, PTPRC, RCN1, RPLP1, RPLP2, S100A8, SAMHD1, SCN2A, SELENBP1, SERPINA3, SERPINB1, SERPINB9, SH3BP1, SKOR1, SLC4A1, SNCA, SPTA1, SS18, TEF, VIM, YAP1, ZNF229, ZNF598

Column: 12864_2023_9230_MOESM4_ESM.xlsx-protein_Day_6-Unnamed_1
Caption: Results of the global proteomic changes after irradiation with **4**  Additional file 4: Supplementary data table 4. Differentially expressed protein lists
Genes (1900): AAAS, AAK1, ABCB10, ABCB11, ABCC1, ABCD1, ABCF1, ABHD12, ABHD16A, ABHD5, ABHD6, ABR, ACAA1, ACAA2, ACAD8, ACADM, ACADSB, ACAP1, ACAP2, ACIN1, ACOT8, ACOX3, ACP1, ACP3, ACP6, ACSL3, ACSL5, ACSL6, ACSS1, ACTB, ACTC1, ACTG1, ACTL6A, ACTN2, ACTR2, ADA, ADAM22, ADAMTS7, ADAR, ADD1, ADD2, ADD3, ADGRE2, ADGRE5, ADGRG1, ADK, ADPGK, ADSL, AFM, AGFG1, AGL, AGPAT4, AGPAT5, AGPS, AGTRAP, AHNAK, AHSP, AIM2, AIMP1, AIMP2, AKAP13, AKAP8, AKNA, AKR1A1, AKR7A2, ALAD, ALCAM, ALDH16A1, ALDH18A1, ALDH3A2, ALDH3B1, ALDH6A1, ALDH9A1, ALG5, ALOX12, ALOX15, ALOX5, ALYREF, AMDHD1, AMDHD2, AMPD2, ANKRD13A, ANKRD22, ANKRD44, ANO10, ANP32A, ANP32B, ANP32E, ANPEP, ANXA1, ANXA11, ANXA2, ANXA4, ANXA6, AP1B1, AP1G1, AP1M1, AP2A2, AP2M1, AP3B1, AP3S1, AP4S1, APBB1IP, APCS, APEX1, API5, APLP2, APMAP, APOA1, APOBEC3H, APOBR, APOC2, APOE, APOO, APP, APPL1, AQP3, ARF5, ARFGAP3, ARHGAP15, ARHGAP17, ARHGAP25, ARHGAP27, ARHGAP30, ARHGAP6, ARHGAP9, ARHGDIB, ARHGEF1, ARID1A, ARL1, ARL15, ARL6IP4, ARMC1, ARMC8, ARMCX3, ARPC3, ARPP19, ARRB2, ARSA, ART4, ASCC3, ASNS, ASPSCR1, ATAD1, ATAD2B, ATG3, ATIC, ATP1B1, ATP2B1, ATP2B4, ATP2C1, ATP5F1B, ATP5F1E, ATP5MG, ATP6AP1, ATP6V0A1, ATP6V1A, ATP6V1C1, ATP8A1, ATP9B, ATPAF2, AVEN, AZU1, BABAM1, BAG1, BAG6, BAK1, BASP1, BAX, BAZ1B, BCAS2, BCKDK, BCL11B, BCL2L1, BCL2L13, BCLAF1, BCS1L, BDH1, BET1, BIN1, BLOC1S2, BLTP2, BLTP3A, BLVRA, BLVRB, BMP2K, BNIP2, BNIP3L, BOP1, BORCS8, BPGM, BPHL, BPI, BPNT1, BRCC3, BRD2, BRD4, BRI3BP, BRK1, BSDC1, BST2, BTD, BTF3L4, BUD31, C1QB, C5, C8A, C9, CA1, CACYBP, CALCOCO1, CALCOCO2, CAMK1D, CAMLG, CAMP, CAND1, CAPG, CAPN1, CAPN2, CAPN5, CAPNS1, CAPRIN1, CAPZA2, CARHSP1, CASP1, CASP7, CASS4, CAST, CBFB, CBL, CBR1, CBX3, CBX5, CCAR1, CCAR2, CCDC124, CCDC51, CCDC7, CCDC93, CCL5, CCN2, CCNK, CCNY, CD151, CD177, CD180, CD1C, CD2, CD200R1, CD226, CD274, CD37, CD3D, CD3E, CD4, CD40LG, CD46, CD48, CD5, CD55, CD59, CD6, CD69, CD74, CD84, CD8B, CD9, CD93, CDC50A, CDC5L, CDC73, CDIPT, CDK11B, CDK5RAP3, CDV3, CEACAM3, CELF2, CENPC, CENPV, CEP250, CEPT1, CERS2, CERT1, CETN2, CETP, CFB, CFD, CFH, CFHR5, CFP, CHD4, CHIT1, CHMP5, CHST12, CHTOP, CIB1, CKAP4, CLCN4, CLDN5, CLEC1B, CLEC2D, CLIC1, CLNS1A, CLPTM1L, CLPX, CLTA, CLTC, CMC1, CMIP, CMTM6, CNBP, CNDP1, CNIH4, CNN3, CNPY3, CNTNAP2, CNTRL, COA6, COL6A2, COMMD10, COMMD5, COMMD8, COMT, COPA, COPS2, COPS5, COPS8, CORO1A, COX17, COX5A, COX7A1, COX7A2, COX7A2L, COX7C, CPNE2, CPOX, CPPED1, CPQ, CPSF3, CPSF4, CPSF6, CPSF7, CPT1A, CPVL, CR1, CR1L, CREB1, CRIP1, CRIP2, CRISP3, CRMP1, CRNKL1, CROT, CRP, CRYZ, CS, CSDE1, CSE1L, CSNK2A2, CST7, CSTA, CSTB, CSTF2, CSTF2T, CTBS, CTCF, CTDSPL2, CTNNBL1, CTSH, CTSS, CTSZ, CTTN, CUL1, CUL4A, CUTA, CXCL8, CYB5B, CYB5R1, CYB5R3, CYBA, CYBB, CYBRD1, CYCS, CYFIP2, CYP20A1, CYP27A1, CYP3A43, CYTH1, CZIB, DAD1, DAG1, DAP3, DAZAP1, DCAF11, DCAF8, DCN, DCTN2, DCTN3, DCXR, DDI2, DDX1, DDX17, DDX18, DDX23, DDX39A, DDX39B, DDX42, DDX46, DDX47, DDX5, DECR2, DEF6, DEK, DENND2D, DENND4C, DENR, DERL2, DGAT1, DGKA, DGLUCY, DHRS1, DHRS7B, DHX15, DHX9, DIABLO, DKC1, DMAC2L, DMTN, DNAH5, DNAJA3, DNAJC13, DNAJC16, DNAJC19, DNAJC3, DNAJC9, DNASE1L1, DNASE1L3, DNASE2, DNPEP, DOCK2, DOCK8, DOP1B, DPEP2, DPM1, DPP7, DPY30, DPYSL2, DTYMK, DUT, DYNC1LI1, DYNC1LI2, DYNLL1, DYNLT1, DYSF, EBNA1BP2, ECHDC1, ECI1, ECSIT, EDC4, EDF1, EEF2, EFHD2, EFL1, EFTUD2, EGF, EHBP1L1, EHD3, EIF1AY, EIF2A, EIF2B2, EIF2B3, EIF2B4, EIF2B5, EIF2S2, EIF2S3, EIF3A, EIF3B, EIF3G, EIF3I, EIF3J, EIF3L, EIF3M, EIF4A1, EIF4A3, EIF4E, EIF4EBP1, EIF4EBP2, EIF4G2, EIF5, EIF5B, EIF6, ELAC2, ELAVL1, ELMO1, ELMO2, ELOB, ELP1, EMB, EMC1, EMC3, EMC6, EMILIN1, EML4, EMP3, ENDOD1, ENPEP, ENPP4, ENTPD1, ENY2, EPB41, EPB41L2, EPB42, EPRS1, EPX, ERGIC2, ERH, ERLEC1, ERLIN1, ERMAP, ERO1A, ERP44, ESAM, ESD, ESYT1, ESYT2, EVI2B, EVL, EWSR1, EXOC3L4, EXOC4, EXOC5, EXOC6, EXOSC10, EXPH5, EZR, F11R, F2, F2RL3, F5, FABP3, FAF2, FAH, FAHD1, FAM107B, FAM114A2, FAM162A, FAM177A1, FAM234A, FAM3C, FAM78A, FARSB, FAU, FBL, FBN1, FBXO28, FBXO4, FCGR2A, FCN1, FDX1, FERMT2, FERMT3, FES, FETUB, FGG, FGL2, FGR, FHL1, FHOD1, FIBP, FIS1, FKBP11, FKBP15, FKBP2, FKBP3, FKBP4, FKBP5, FKBP7, FLG2, FLNB, FLNC, FLOT2, FMNL1, FMR1, FNBP1, FNBP1L, FNDC3A, FOLR2, FOXO3, FPR1, FRY, FTH1, FUBP1, FUCA2, FXN, FYB1, G3BP1, GADD45GIP1, GALNT1, GALNT2, GAR1, GAS2L1, GATAD2B, GATD3, GATM, GBA1, GBA2, GBE1, GCA, GCLC, GCLM, GCN1, GDAP1, GDI1, GDI2, GET3, GET4, GFM1, GFM2, GFPT1, GHDC, GHITM, GIMAP1, GIMAP2, GIMAP4, GIMAP7, GIMAP8, GIT2, GJA1, GK, GLB1, GLG1, GLIPR2, GLMN, GLO1, GLOD4, GLRX, GLRX5, GLS, GLTP, GLUD1, GLYR1, GMFG, GMIP, GMPPA, GMPR, GMPR2, GNAI1, GNAQ, GNAZ, GNB2, GNG5, GNLY, GNPDA2, GNS, GOLGB1, GOLT1B, GON7, GOSR1, GP1BB, GP5, GP6, GP9, GPAT3, GPATCH8, GPD2, GPHN, GPSM3, GRAMD4, GRK2, GRN, GRPEL1, GSAP, GSR, GSTM2, GTF2E1, GTPBP1, GUCA1B, GUCY1A1, GUCY1B1, GUSB, GYG1, GZMB, GZMK, GZMM, H1-1, H1-10, H1-2, H1-3, H1-4, H1-5, H2AC21, H2AX, H2BC26, HACD3, HACD4, HADH, HADHA, HARS1, HBM, HCFC1, HCK, HCLS1, HDAC1, HDGF, HDHD5, HDLBP, HEBP1, HEBP2, HECTD4, HERC1, HEXA, HIF1AN, HINT1, HINT2, HK1, HK3, HLA-DRA, HM13, HMBS, HMGA1, HMGB2, HMGN1, HMGN3, HMGN4, HMOX1, HMOX2, HNRNPA2B1, HNRNPA3, HNRNPC, HNRNPD, HNRNPDL, HNRNPF, HNRNPH1, HNRNPH2, HNRNPH3, HNRNPK, HNRNPL, HNRNPM, HNRNPR, HNRNPU, HNRNPUL1, HNRNPUL2, HOPX, HP, HP1BP3, HPRT1, HPSE, HPX, HS2ST1, HSD17B11, HSD17B4, HSDL2, HSP90AB1, HSPA1L, HSPB1, HTATSF1, HTT, HUWE1, HVCN1, IARS1, ICAM1, ICAM4, IDE, IDH3A, IER3IP1, IFI16, IFI30, IFIT1, IFIT3, IFNAR2, IGBP1, IGF2R, IGFALS, IGFBP2, IKBIP, IKZF1, IKZF3, IL12RB2, IL16, IL1RAP, ILF2, ILF3, ILK, IMMT, INPP4B, INPP5A, INPP5D, INTS3, INTS5, IQGAP1, IRAG2, IRAK4, ISCU, ISG15, ISOC1, ISYNA1, ITCH, ITGA2, ITGA2B, ITGA4, ITGAL, ITGAV, ITGAX, ITGB2, ITGB5, ITGB7, ITIH1, ITIH2, ITIH4, ITM2B, ITPA, ITSN2, IVD, JAM3, JCHAIN, JOSD2, JPT2, JSRP1, KAT2A, KCNAB2, KCNK6, KCNN3, KCTD12, KDM2B, KEL, KHDRBS1, KHSRP, KIAA1671, KIFBP, KLHL36, KLRD1, KMT2A, KNG1, KPNA4, KRAS, KRT16, LACTB, LAIR1, LAMA4, LAMB1, LAMC1, LAMP1, LAMP2, LAMTOR1, LANCL1, LAP3, LARP1, LARS1, LAS1L, LAT2, LBP, LCK, LCN2, LCP1, LDAH, LDHD, LDLR, LEMD3, LEPROT, LGALS2, LHFPL2, LILRA3, LIMD1, LIMD2, LIMS1, LIPA, LMNA, LMNB1, LMNB2, LPCAT1, LPCAT2, LPCAT3, LPGAT1, LPIN2, LPXN, LRP1, LRPPRC, LRRC1, LRRC32, LRRC59, LRRC8A, LRRFIP1, LSM14A, LSM2, LSM3, LSM4, LSP1, LST1, LTB4R, LTF, LUC7L, LUC7L3, LXN, LY6G6C, LYAR, LYST, LYZ, LZIC, MACROH2A1, MAGED2, MAGOHB, MAGT1, MAIP1, MAN2B2, MAOB, MAP1S, MAP2K3, MAPRE1, MAPRE2, MARCKS, MATR3, MAVS, MAZ, MBD1, MBD3, MBOAT7, MCAT, MCCC1, MCF2L, MCFD2, MCM6, MCTS1, MCU, MDH1, MECP2, MED8, MEN1, METAP2, MFAP1, MFF, MFN1, MGAM, MGAT2, MGLL, MGME1, MGST3, MIA3, MICAL3, MICU1, MIPEP, MIX23, MKI67, MKRN1, MLEC, MMP8, MMP9, MMRN1, MOSPD2, MPDU1, MPEG1, MPL, MPO, MRI1, MRO, MRPL11, MRPL13, MRPL15, MRPL18, MRPL21, MRPL22, MRPL24, MRPL28, MRPL3, MRPL37, MRPL39, MRPL40, MRPL41, MRPL42, MRPL44, MRPL45, MRPL47, MRPL49, MRPL50, MRPL58, MRPS15, MRPS17, MRPS18A, MRPS2, MRPS23, MRPS26, MRPS27, MRPS31, MRPS35, MRPS7, MRRF, MTA2, MTAP, MTCH1, MTG1, MTIF2, MTM1, MTREX, MTSS1, MTX2, MVP, MX2, MYADM, MYCT1, MYH11, MYH7, MYL1, MYL10, MYL3, MYL9, MYLK, MYO18A, MYO1E, MYO1F, MYO1G, MYOF, MZT1, NAA10, NAA38, NACA, NAGA, NAPG, NARS1, NASP, NAT10, NAXE, NBAS, NCAPD2, NCAPH, NCBP1, NCEH1, NCF4, NCKAP1L, NCLN, NCOA5, NCOR2, NDUFA11, NDUFA9, NDUFAF3, NDUFC2, NDUFV1, NECAP2, NECTIN2, NEDD4, NEK9, NEXN, NFATC2, NFKB1, NFU1, NFXL1, NGLY1, NHEJ1, NHLRC2, NHP2, NIBAN1, NID1, NIPSNAP3B, NIT2, NKAP, NLN, NLRX1, NME3, NMT1, NONO, NOP14, NOP2, NOP56, NOP58, NOP9, NPC1, NPC2, NPL, NPM1, NRBP1, NSFL1C, NT5C3A, NUBP1, NUCKS1, NUCLEOLIN, NUDT21, NUDT3, NUDT5, NUDT9, NUMA1, NUP133, NUP153, NUP155, NUP160, NUP205, NUP210, NUP214, NUP35, NUP50, NUP54, NUP62, NUP85, NUP93, NXF1, OAT, OCIAD1, ODF2, ODR4, OGFRL1, OGT, OLFM4, OLR1, OPLAH, ORM1, OSBP, OSBPL11, OSTC, OSTF1, OTULIN, OVGP1, OXSM, OXSR1, P2RX1, P2RY1, P2RY12, PABPC4, PABPN1, PACC1, PADI4, PAF1, PAG1, PAICS, PAIP2, PAK2, PANX1, PARP1, PARP6, PARVG, PAXBP1, PBRM1, PC, PCIF1, PCNP, PCSK6, PCYOX1L, PCYT2, PDAP1, PDCD4, PDCD5, PDCD6, PDE12, PDGFB, PDGFD, PDHB, PDIA5, PDK1, PDLIM5, PDPR, PDS5A, PDS5B, PDZD8, PECAM1, PEPD, PF4, PF4V1, PFDN5, PFKL, PFKP, PFN1, PFN3, PGD, PGLS, PGLYRP1, PGRMC2, PHF5A, PHGDH, PHIP, PI16, PI4KA, PICALM, PIEZO1, PIGS, PIK3AP1, PIK3CB, PIN1, PIP4P1, PITHD1, PITPNB, PITPNC1, PITPNM2, PLAA, PLAUR, PLBD1, PLBD2, PLCB3, PLCB4, PLCD4, PLEC, PLEK, PLEKHO2, PLIN3, PLP2, PLS3, PLVAP, PLXNA1, PLXNA4, PML, PMPCA, PMPCB, PNN, PNP, PNPLA6, PNPT1, POFUT1, POLR2A, POLR2B, POLR2C, POLR2D, POLR2E, POLR2G, POLR2H, POLR2I, PON2, POR, PPAN-P2RY11, PPBP, PPIF, PPIG, PPIL1, PPM1G, PPOX, PPP1R12A, PPP1R18, PPP1R7, PPP1R9B, PPP2CA, PPP2R1A, PPP3CA, PPP4R2, PPP5C, PPP6R1, PPT1, PQBP1, PRAF2, PRCP, PRDX6, PREP, PREX1, PRKAR2B, PRKCD, PRKCQ, PRKG1, PRMT3, PRMT5, PROSER2, PRP4K, PRPF31, PRPF40A, PRPF6, PRPF8, PRPS1, PRPS2, PRSS2, PRSS55, PRTN3, PRUNE1, PRXL2A, PSAP, PSD4, PSIP1, PSMA6, PSMB1, PSMB3, PSMC2, PSMC4, PSMD10, PSMD2, PSMD3, PSMD4, PSMD5, PSMD6, PSMD9, PSME1, PSMF1, PSPC1, PTBP1, PTBP3, PTCD3, PTGES2, PTGES3, PTGIR, PTGS1, PTMS, PTP4A2, PTPMT1, PTPN1, PTPN18, PTPRA, PTPRC, PTRH2, PTX3, PUF60, PUS1, PYCARD, PYGB, PYHIN1, PYM1, PYROXD2, QKI, QSOX1, RAB10, RAB11B, RAB11FIP1, RAB11FIP3, RAB12, RAB13, RAB1A, RAB1B, RAB21, RAB24, RAB26, RAB27A, RAB38, RAB3D, RAB3IL1, RAB43, RAB44, RAB5B, RAB6B, RAB8A, RABEP1, RABGAP1, RABL3, RAC2, RACK1, RAD21, RAD23A, RAD23B, RAE1, RALB, RALY, RAN, RANBP1, RANBP10, RANBP2, RANBP3, RAP1A, RASA2, RASA3, RASAL3, RASSF1, RAVER1, RBBP4, RBBP7, RBM14, RBM15, RBM25, RBM39, RBM42, RBM8A, RBMX, RBX1, RCC1, RCC2, RCN1, RCSD1, RDH11, RDH12, RECQL, REPS1, RER1, RETREG2, RETREG3, REXO2, RFC1, RFTN1, RGCC, RGS3, RHOA, RHOT1, RIN2, RIPOR2, RIPOR3, RMDN3, RNASE3, RNASE6, RNASET2, RNF11, RNF123, RNF126, RNF170, RNF213, RNF31, RNPS1, RO60, ROCK1, RPA1, RPA3, RPH3A, RPL13, RPL13A, RPL15, RPL22, RPL23, RPL30, RPL31, RPL34, RPL36, RPL4, RPL5, RPL6, RPL7, RPL8, RPLP2, RPN2, RPRD1B, RPS12, RPS13, RPS14, RPS15, RPS18, RPS19, RPS21, RPS24, RPS27L, RPS3, RPS4X, RPS4Y1, RPS5, RPS6, RPS8, RPS9, RRAS2, RRM1, RRS1, RSF1, RSL1D1, RSU1, RTCA, RTN1, RTN3, RTN4, RTN4IP1, RTRAF, RUNX3, RUSF1, RUVBL1, RUVBL2, S100A10, S100A6, S100A8, S100A9, S100P, S1PR2, SAA4, SACM1L, SAE1, SAFB, SAFB2, SAMHD1, SAP18, SAP30BP, SAR1A, SARNP, SART1, SART3, SASH3, SCAMP2, SCCPDH, SCFD1, SCN2A, SCPEP1, SCUBE1, SCYL2, SDAD1, SDCBP, SDF2, SDF2L1, SDHB, SEC11A, SEC11C, SEC13, SEC22B, SEC61G, SEL1L, SELENBP1, SELENOO, SELENOS, SELENOT, SELL, SELP, SEMA4D, SEPTIN6, SERBP1, SERINC3, SERPINA1, SERPINA3, SERPINA5, SERPINB1, SERPINB10, SERPINB2, SERPINB9, SERPINC1, SERPINE1, SERPINE2, SERPINF1, SET, SF1, SF3A1, SF3A2, SF3A3, SF3B1, SF3B2, SF3B3, SF3B4, SF3B6, SFPQ, SFT2D1, SFT2D2, SFXN1, SFXN2, SFXN3, SGPL1, SH3BP1, SH3GL1, SH3GLB2, SH3KBP1, SHBG, SIDT1, SIN3A, SIPA1, SIRPA, SIT1, SKAP1, SLAIN2, SLC12A9, SLC14A1, SLC16A1, SLC16A3, SLC18A2, SLC18B1, SLC1A5, SLC25A1, SLC25A13, SLC25A22, SLC25A23, SLC25A24, SLC25A3, SLC25A37, SLC25A43, SLC27A4, SLC2A3, SLC30A7, SLC33A1, SLC35B2, SLC35D3, SLC38A12, SLC39A7, SLC41A3, SLC67A1, SLC6A4, SLC9A1, SLC9A9, SLFN5, SLTM, SMARCA2, SMARCA4, SMARCA5, SMARCB1, SMARCC1, SMARCC2, SMARCD2, SMARCE1, SMC1A, SMC2, SMC3, SMC4, SMCHD1, SMDT1, SMIM20, SMNDC1, SMPD4, SMU1, SNCA, SNRNP200, SNRNP70, SNRPA, SNRPC, SNRPD1, SNRPD2, SNRPD3, SNRPE, SNU13, SNW1, SNX1, SNX17, SNX2, SNX3, SNX5, SNX6, SOD1, SON, SORT1, SP100, SP140, SP3, SPAG9, SPC24, SPEN, SPIRE1, SPN, SPNS1, SPP2, SPTA1, SPTAN1, SPTB, SQOR, SQSTM1, SRC, SRGN, SRI, SRP19, SRP54, SRP68, SRP72, SRP9, SRPRB, SRRM1, SRRM2, SRRT, SRSF1, SRSF11, SRSF2, SRSF4, SRSF6, SRSF7, SRSF9, SSBP1, SSH3, SSR4, SSRP1, STAM, STAM2, STAMBP, STAMBPL1, STARD3NL, STAT2, STIP1, STK10, STK26, STK4, STMN1, STRIP1, STT3A, STT3B, STUB1, STX11, STX18, STX3, STX7, STX8, STXBP5, SUB1, SUCLG2, SUN2, SUPT16H, SUPT5H, SUPT6H, SURF4, SUSD1, SVEP1, SVIL, SWAP70, SYMPK, SYNCRIP, SYNE1, SYNE2, SYNE3, SYNGR1, SYNGR2, SYTL3, TAF10, TAF15, TAF4, TALDO1, TANGO2, TAPBP, TARDBP, TBC1D10C, TBC1D5, TBCA, TBL1XR1, TBXAS1, TC2N, TCERG1, TCOF1, TDRP, TERF2, TESC, TEX2, TF, TFAM, TFRC, TGFB1, TGFB1I1, TGFB2, THBS1, THNSL1, THOC1, THOC2, THOC7, THRAP3, THYN1, TIA1, TIMM23, TIMM44, TIMM8A, TIMM8B, TIMP1, TIMP3, TINAG, TINF2, TKT, TLN2, TM6SF1, TM9SF2, TM9SF3, TM9SF4, TMC8, TMCO1, TMED10, TMED5, TMEM109, TMEM115, TMEM154, TMEM164, TMEM165, TMEM167A, TMEM184C, TMEM192, TMEM33, TMEM40, TMEM41A, TMEM50B, TMEM63A, TMEM87A, TMEM97, TMOD1, TMPO, TMT1A, TMX1, TMX4, TNFAIP2, TNFRSF10B, TNFRSF14, TNIK, TOP1, TOP2B, TOPORS, TOR1AIP1, TOR1AIP2, TOR2A, TP53BP1, TP53I11, TPI1, TPM4, TPP2, TPR, TRA2B, TRABD, TRAF3IP3, TRAM1, TRAP1, TRAPPC1, TRAPPC12, TRAPPC13, TRAPPC3, TRAPPC6B, TRAPPC8, TREML1, TRIM21, TRIM22, TRIM25, TRIM28, TRIM67, TRIM72, TRIP10, TRIP12, TRIR, TRMT112, TRMT6, TRPM7, TRPV2, TSG101, TSGA13, TSLIG3B, TSN, TSNAX, TSPAN14, TSPAN2, TSPAN31, TSPAN32, TSPAN33, TTC1, TTC17, TTLL12, TTYH3, TUBA1C, TUBA4A, TUBA8, TUBAL3, TUBB1, TUBB4A, TUBG1, TUBGCP2, TUT7, TXN, U2AF1, U2AF2, U2SURP, UACA, UBA1, UBAC1, UBASH3B, UBE2D1, UBE2D4, UBE2I, UBE2L3, UBE2M, UBE3A, UBTF, UBXN4, UBXN7, UCHL5, UFC1, UFM1, UGP2, UNC93B1, UPP1, UQCRC1, UQCRC2, UQCRQ, UROD, UROS, USP24, USP39, USP46, USP5, UTP6, UXS1, VAMP8, VAT1, VDAC1, VDAC2, VDAC3, VEZF1, VIM, VNN2, VPS11, VPS13A, VPS25, VPS28, VPS29, VPS37C, VPS4B, VTN, VWF, WARS2, WAS, WASHC4, WBP11, WBP2, WDR11, WDR13, WDR43, WDR81, WDR91, WFS1, XPNPEP1, XRCC6, XRN2, YBX1, YIF1B, YIPF3, YKT6, YLPM1, YTHDF2, YWHAE, YWHAG, YWHAH, YWHAQ, YWHAZ, YY1, ZBTB7A, ZC3H11A, ZC3H18, ZC3H4, ZC3HAV1, ZCCHC8, ZDHHC2, ZFR, ZFYVE1, ZMPSTE24, ZMYND11, ZNF207, ZNF22, ZNF326, ZNF428, ZNF512, ZNF514, ZNFX1, ZZEF1

Column: 12864_2023_9230_MOESM4_ESM.xlsx-protein_Day7-Unnamed_1
Caption: Results of the global proteomic changes after irradiation with **4**  Additional file 4: Supplementary data table 4. Differentially expressed protein lists
Genes (688): A1BG, A2M, ABHD14B, ACAA1, ACAT1, ACOT13, ACP7, ACTC1, ACTG1, ACTN1, ACTR2, ACTR3, ADAM10, ADCY6, ADD1, ADD2, ADD3, ADGRG1, ADI1, ADNP, AHSG, AHSP, AK2, AKR1B1, ALAD, ALB, ALDH1A1, ALOX12, ALOX15, ALPK1, AMBP, AMPD2, AMPD3, ANK1, ANKRD28, ANKRD31, ANO6, ANXA7, AP1S2, APEH, APOA1, APOA2, APOH, APP, APRT, AQP1, ARHGAP1, ARHGAP18, ARHGAP25, ARHGAP26, ARHGAP45, ARHGAP6, ARPC1B, ARPC2, ARPC4, ARPC5, ARPC5L, ARRB1, ASAP2, ASCC2, ATE1, ATG16L2, ATP1A4, ATP2A3, ATP5IF1, ATP5PO, ATP6V1H, ATP8A1, ATP8B2, BAX, BBS2, BICRAL, BID, BIN2, BLMH, BLVRA, BLVRB, BPGM, BRK1, BSG, BTK, C2, C3, CA1, CA13, CA2, CAB39, CACNA2D2, CALD1, CAMP, CAP1, CAP2, CAPN5, CAPZA1, CAPZA2, CAPZB, CARHSP1, CASP3, CASS4, CAT, CAVIN2, CAVIN3, CBR1, CCAR2, CCL5, CCN2, CD44, CD46, CD47, CD59, CD63, CD82, CD9, CD99, CDC42, CDC42BPB, CDC42EP2, CDK7, CFL2, CHD5, CHURC1-FNTB, CLEC1B, CLIP2, CLNS1A, CLU, CMIP, CMTM5, CMTM6, CNST, COL2A1, COMT, CORO1A, CORO1C, COTL1, CP, CPSF6, CRACD, CRLF3, CRYL1, CSK, CSNK2B, CSRP1, CST3, CTDSPL2, CTSL, CYFIP1, CYP39A1, CYTH3, DAAM1, DBN1, DBNL, DCK, DCPS, DDI2, DDX47, DDX5, DGKZ, DHX36, DIAPH1, DLG3, DMTN, DNAH12, DNAJB14, DNAJB2, DNAJB4, DOCK11, DOK1, DPYSL2, DUSP3, DUT, DYNLRB2, ECM1, EEF1A1, EHD3, EIF2AK2, EIF3I, EMILIN1, ENDOD1, ENO3, EPB41, EPB42, EPS15, ESAM, ESD, F11R, F13A1, F5, FABP12, FAHD1, FANCD2, FAU, FBL, FBXO7, FCER1G, FERMT3, FGA, FGB, FGD3, FGFR1OP2, FGG, FGR, FHL1, FHOD1, FLII, FLNA, FLT4, FN1, FN3K, FN3KRP, FUS, FYB1, G6PD, GALNT1, GAMT, GC, GCLM, GDI1, GIT1, GLI3, GLIPR2, GLMP, GLRX, GMFG, GMPR, GNAZ, GNG11, GP1BA, GP1BB, GP9, GPATCH4, GPX1, GPX4, GRAP2, GRB2, GRHPR, GRIN2D, GRIPAP1, GSDMD, GSN, GSTP1, GSTT2, GTPBP1, GUCY1A1, GUCY1B1, GYG1, GZMB, GZMH, H1-3, H1-4, H2AC20, H2AC21, H2AX, H2AZ1, H2BC15, H2BC17, H2BC26, H3-3A, H3C15, HBA2, HBB, HBE1, HBG2, HBZ, HCLS1, HDAC6, HDHD5, HECTD3, HIKESHI, HK1, HKDC1, HLTF, HNRNPA2B1, HNRNPH1, HNRNPH2, HNRNPL, HNRNPM, HNRNPR, HNRNPU, HOMER3, HP, HPCA, HPSE, HPX, HRG, HTATSF1, ICAM1, ILDR1, ILK, IMPDH2, INF2, INPP4B, INSR, INTS6, INTS9, IQGAP2, IRAG1, ISG15, ISOC1, ITGA2, ITGA2B, ITGA6, ITGB3, ITIH2, ITIH3, ITIH4, JARID2, KALRN, KATNIP, KIAA0513, KIF21B, KIF2A, KRT7, LAMB3, LCMT1, LCN2, LCP2, LDHA, LEO1, LGALSL, LIMD2, LIMS1, LRRC69, LRRFIP2, LRRIQ1, LSP1, LTBP1, LXN, LYN, LYPLA1, LZIC, LZTS1, MACROH2A2, MAD2L1, MANF, MAP1S, MAPRE2, MDGA1, MED14, MEMO1, MGLL, MINDY1, MMP9, MMRN1, MPHOSPH10, MPIG6B, MPP1, MPST, MRPL4, MRPL58, MT1A, MT1E, MTAP, MTM1, MTPN, MYCT1, MYDGF, MYH7B, MYH9, MYL12A, MYL6, MYL9, MYLK, MYO5A, NAAA, NAGA, NAPA, NAPRT, NASP, NAV2, NBEA, NBEAL2, NCAPH, NCK2, NCKAP1, NCOA4, NDUFAF2, NDUFB11, NENF, NEXN, NFIX, NFS1, NHERF1, NHLRC2, NID1, NIPSNAP3A, NMRAL1, NONO, NPL, NRBP1, NRGN, NT5C3A, NT5E, NUCLEOLIN, NUP54, OAT, OCIAD2, OPHN1, OXR1, PABPC4, PACSIN2, PAK3, PARP1, PARVB, PCMT1, PDCD10, PDCD2, PDE4DIP, PDE5A, PDGFD, PDHB, PDLIM1, PECAM1, PEX19, PF4, PF4V1, PFKP, PFN1, PHF6, PIK3R1, PIP4K2A, PIP4K2C, PITHD1, PITPNA, PKLR, PLCG2, PLEK, PLEKHO2, PLG, PLPBP, POLE4, POLR2C, PPBP, PPIF, PPIH, PPM1A, PPP1R14A, PPP2R5B, PPP4R2, PRCP, PRDM1, PRDX2, PRDX6, PRKACB, PRKCB, PRKCD, PRKG1, PROS1, PSKH1, PTGS1, PTMA, PTMS, PTPN12, PTPN6, PTRH2, PUF60, PURB, PZP, QSER1, RAB11A, RAB27B, RAB6A, RAB6B, RAB8A, RABEPK, RALB, RALY, RANGAP1, RAP1B, RAP1GAP2, RASA3, RASGRP2, RBBP4, RBM3, RCN1, RELCH, RGS10, RGS18, RICTOR, RIOK1, RNF123, ROCK2, RPA3, RPF1, RPL13, RPL13A, RPL14, RPL15, RPL17-C18orf32, RPL18, RPL21, RPL22, RPL22L1, RPL24, RPL27, RPL27A, RPL28, RPL3, RPL32, RPL34, RPL35, RPL36, RPL37, RPL37A, RPL4, RPL8, RPS14, RPS17, RPS19, RPS20, RPS23, RPS24, RPS28, RPS29, RPS3A, RPS8, RSU1, RTN1, RUNDC3B, RYR3, S100A11, S100A13, S100A8, S100A9, SCAF1, SCN2A, SDC4, SDCBP, SELP, SERPINA1, SERPINA3, SERPINB1, SERPINE1, SERPINE2, SF3A2, SH3BGRL, SIAE, SIRT2, SKAP2, SLC16A1, SLC2A3, SLC43A1, SLC43A3, SLC4A1, SLCO2B1, SMAP1, SMAP2, SMC6, SMNDC1, SMPD1, SMTN, SNAP23, SNCA, SNRNP70, SNRPB, SNRPB2, SNRPD3, SNRPE, SNRPN, SNX9, SOAT1, SOD1, SORD, SPECC1, SPTA1, SPTB, SRC, SRGN, SRI, SRP9, SRPK2, SSBP1, SSR2, STAM2, STAT5B, STMN1, STON2, STX11, STXBP2, STXBP3, STXBP5, SUMO2, SURF6, SYK, SYNGR2, SYTL4, SZRD1, TAGLN, TAGLN2, TANGO2, TAP2, TBC1D10B, TBC1D8, TBCA, TDRP, TEC, TEF, TEKT2, TGFB1, TGFB1I1, THAP12, THBS1, THBS4, THOC3, TIMM9, TIMP1, TIMP3, TJP2, TKFC, TLN1, TMEM185A, TMOD3, TOGARAM2, TOX4, TP53BP1, TPM1, TPM2, TPM3, TPM4, TPP2, TRA2B, TRAPPC11, TRAPPC3, TRIM21, TRIM29, TRIO, TRMT11, TSC22D4, TSPAN33, TSPAN9, TST, TTC38, TTR, TUBA4A, TUBA8, TUBB1, TWF2, TXN, TXNL1, TYMS, U2AF1, UBA52, UBAC1, UBASH3B, UBE2L3, UBE2O, UBN2, UFC1, UGP2, UNC13D, UPP1, USP15, UTP25, VASP, VAV1, VCL, VDAC1, VPS13C, VPS28, VPS37B, VTN, VWF, WAS, WDR1, WDR44, WDR46, WDR6, WDR7, WDR74, WIPF1, WWP2, XBP1, XIRP2, YAE1, YBX1, YOD1, YWHAH, YWHAZ, ZBTB26, ZCCHC17, ZDHHC8, ZFAND6, ZFYVE21, ZNF229, ZNF326, ZNF445, ZNF598, ZYX, ZZEF1
